Paper: PMC3764487
Gene lists read by software from the paper's tables and supplementary files (Rummagene). Names were converted to human gene symbols, whatever the organism studied; row order is not kept.

Column: v1.xml-Table_1-Target_gene
Genes (5): EIF2AK2, IRF9, ISG15, SOCS1, STAT1
